Paper: PMC12808953
Source: Rummagene, which extracts columns of genes from supplementary tables. Genes are given as human symbols even where the study used another organism, and not in the table's order.

Column: main.nxml-Table_1-Genes1
Genes (12): PRL OPN4 PRLR CYP17A1 FSHR OPN5 PLOD1 VIP GAPDH RGR BRD2 CYP19A1
